Paper: PMC10690143 (part 1 of 3)
Gene lists read by software from the paper's tables and supplementary files (Rummagene). Names were converted to human gene symbols, whatever the organism studied; row order is not kept.

Column: ccr-23-1122_supp_table_4_suppst4.xlsx-Meta-analysis-Supp_Table_4_ATM_co-mutation_enrichment_analysis_in_KRAS_wild-type_tumors
Caption: Supp Table 4. ATM co-mutation enrichment analysis in KRAS wild-type tumors, in meta-analysis and within individual cohorts  Click here for additional data file
Genes (659): ABCB11, ABL1, ABRAXAS1, ACVR1, AGO2, AKT1, AKT2, AKT3, ALK, ALOX12B, AMER1, ANKRD11, APC, AR, ARAF, ARHGAP35, ARHGEF12, ARID1A, ARID1B, ARID2, ARID5B, ASXL1, ASXL2, ATR, ATRX, AURKA, AURKB, AXIN1, AXIN2, AXL, B2M, BABAM1, BABAM2, BAP1, BARD1, BBC3, BCL10, BCL11B, BCL2, BCL2L1, BCL2L11, BCL2L12, BCL6, BCOR, BCORL1, BIRC3, BLM, BMPR1A, BRAF, BRCA1, BRCA2, BRCC3, BRD3, BRD4, BRIP1, BTK, BUB1B, CADM2, CALR, CARD11, CARM1, CASP8, CBFA2T3, CBFB, CBL, CBLB, CCND1, CCND2, CCND3, CCNE1, CCNQ, CD274, CD276, CD58, CD79A, CD79B, CDC42, CDC73, CDH1, CDH4, CDK1, CDK12, CDK2, CDK4, CDK5, CDK6, CDK8, CDK9, CDKN1A, CDKN1B, CDKN1C, CDKN2A, CDKN2B, CDKN2C, CEBPA, CENPA, CHEK1, CHEK2, CIC, CIITA, COL7A1, COP1, CREBBP, CRKL, CRLF2, CRTC1, CRTC2, CSDE1, CSF1R, CSF3R, CTCF, CTLA4, CTNNA1, CTNNB1, CUL3, CUX1, CXCR4, CYLD, CYSLTR2, DAXX, DCLRE1C, DCUN1D1, DDB1, DDB2, DDR2, DEPDC5, DICER1, DIS3, DIS3L2, DKC1, DMC1, DMD, DNAJB1, DNMT1, DNMT3A, DNMT3B, DOCK8, DOT1L, DROSHA, DUSP4, E2F3, EED, EGFR, EGLN1, EIF1AX, EIF4A2, EIF4E, ELANE, ELF3, ELOC, EME1, ENG, EP300, EPAS1, EPCAM, EPHA3, EPHA5, EPHA7, EPHB1, ERBB2, ERBB3, ERBB4, ERCC1, ERCC2, ERCC3, ERCC4, ERCC5, ERCC6, ERF, ERG, ERRFI1, ESR1, ETV1, ETV4, ETV5, ETV6, EWSR1, EXO1, EXT1, EXT2, EZH1, EZH2, FAAP100, FAAP20, FAAP24, FAH, FAN1, FANCA, FANCB, FANCC, FANCD2, FANCE, FANCF, FANCG, FANCI, FANCL, FANCM, FAS, FAT1, FBXW7, FGF19, FGF3, FGF4, FGFR1, FGFR2, FGFR3, FGFR4, FH, FIP1L1, FKBP9, FLCN, FLT1, FLT3, FLT4, FOXA1, FOXL2, FOXO1, FOXP1, FUBP1, FUS, FYN, GALNT12, GATA1, GATA2, GATA3, GATA4, GATA6, GBA1, GEN1, GLI1, GLI2, GLI3, GNA11, GNAQ, GNAS, GPC3, GPS2, GREM1, GRIN2A, GSK3B, GSTM5, H1-2, H3-3A, H3-3B, H3-4, H3-5, H3C10, H3C11, H3C12, H3C2, H3C3, H3C4, H3C6, H3C7, H3C8, HABP2, HELQ, HFE, HGF, HLA-A, HLA-B, HMBS, HNF1A, HOXB13, HRAS, ICOSLG, ID3, ID4, IDH1, IDH2, IFNGR1, IGF1, IGF1R, IGF2, IKBKE, IKZF1, IKZF3, IL10, IL7R, INHA, INHBA, INPP4A, INPP4B, INPPL1, INSIG1, INSR, INSRR, IRF4, IRS1, IRS2, ITK, JAK1, JAK2, JAK3, JAZF1, JUN, KAT6A, KAT6B, KCNIP1, KCNQ1, KDM5A, KDM5C, KDM6A, KDM6B, KDR, KEAP1, KIF1B, KIT, KLF2, KLF4, KMT2A, KMT2B, KMT2C, KMT2D, KMT5A, KNSTRN, LATS1, LATS2, LIG4, LMO1, LMO2, LMO3, LRP1B, LYN, MAF, MALT1, MAP2K1, MAP2K2, MAP2K4, MAP3K1, MAP3K13, MAPK1, MAPK3, MAPKAP1, MAX, MBD4, MCL1, MCM8, MDC1, MDM2, MDM4, MECOM, MED12, MEN1, MET, MGA, MITF, MLH1, MLH3, MPL, MRE11, MSH2, MSH3, MSH6, MSI1, MSI2, MST1, MST1R, MTA1, MTAP, MTOR, MUTYH, MYB, MYBL1, MYC, MYCL, MYCN, MYD88, MYOD1, NAB2, NBN, NCOA2, NCOA3, NCOR1, NECTIN4, NEGR1, NEIL1, NEIL2, NEIL3, NF1, NF2, NFE2L2, NFKBIA, NFKBIE, NFKBIZ, NKX2-1, NKX3-1, NOTCH1, NOTCH2, NOTCH3, NOTCH4, NPM1, NPRL2, NPRL3, NR0B1, NR4A3, NRAS, NRG1, NSD1, NSD2, NSD3, NT5C2, NTHL1, NTRK1, NTRK2, NTRK3, NUF2, NUP93, NUTM1, OGG1, PAK1, PAK5, PALB2, PARP1, PAX5, PAXIP1, PBRM1, PDCD1, PDCD1LG2, PDGFRA, PDGFRB, PDPK1, PGBD3, PGR, PHF6, PHOX2B, PIK3C2B, PIK3C2G, PIK3C3, PIK3CA, PIK3CB, PIK3CD, PIK3CG, PIK3R1, PIK3R2, PIK3R3, PIM1, PLCG2, PLK2, PMAIP1, PML, PMS1, PMS2, PNKP, PNRC1, POLB, POLD1, POLE, POLH, POLQ, POT1, PPARG, PPM1D, PPP2R1A, PPP4R2, PPP6C, PRAME, PRDM1, PRDM14, PREX2, PRF1, PRKAR1A, PRKCI, PRKCZ, PRKD1, PRKDC, PRKN, PRPF40B, PRPF8, PRSS1, PSMD13, PTCH1, PTEN, PTK2, PTK2B, PTP4A1, PTPN11, PTPN14, PTPRD, PTPRS, PTPRT, QKI, RAB35, RAC1, RAC2, RACK1, RAD21, RAD50, RAD51, RAD51B, RAD51C, RAD51D, RAD52, RAD54B, RAD54L, RAF1, RARA, RASA1, RB1, RBBP8, RBL2, RBM10, RECQL, RECQL4, REL, RELA, RET, RHBDF2, RHEB, RHOA, RHOH, RHOT1, RHPN2, RICTOR, RIF1, RINT1, RIT1, RNF43, RNF8, ROS1, RPA1, RPL26, RPS6KA4, RPS6KB2, RPTOR, RRAGC, RRAS, RRAS2, RSPO2, RSPO3, RTEL1, RUNX1, RUNX1T1, RXRA, RYBP, SBDS, SDHA, SDHAF2, SDHB, SDHC, SDHD, SERPINA1, SESN1, SESN2, SESN3, SETBP1, SETD2, SF1, SF3B1, SH2B3, SH2D1A, SHOC2, SHQ1, SLC25A13, SLC34A2, SLITRK6, SLX4, SMAD2, SMAD3, SMAD4, SMARCA4, SMARCB1, SMARCD1, SMARCE1, SMC1A, SMC3, SMO, SMYD3, SOCS1, SOS1, SOX17, SOX2, SOX9, SPEN, SPOP, SPRED1, SQSTM1, SRC, SRSF2, SRY, SS18, STAG1, STAG2, STAT3, STAT5A, STAT5B, STAT6, STK11, STK40, SUFU, SUZ12, SYK, TAL1, TAL2, TAP1, TAP2, TBX3, TCF3, TCF7L1, TCF7L2, TDG, TEK, TENT5C, TERT, TET1, TET2, TEX12, TFE3, TGFBR1, TGFBR2, TLR4, TLX3, TMPRSS2, TNFAIP3, TNFRSF14, TOP1, TOPBP1, TP53, TP53BP1, TP63, TRAF2, TRAF3, TRAF7, TRIM37, TSC1, TSC2, TSHR, U2AF1, UBE2T, UIMC1, UPF1, UROD, USP8, VEGFA, VHL, VTCN1, WAS, WHR1, WRN, WT1, WWTR1, XIAP, XPA, XPC, XPO1, XRCC1, XRCC2, XRCC3, XRCC4, XRCC5, XRCC6, YAP1, YES1, YWHAE, ZFHX3, ZNF217, ZNF708, ZNRF3, ZRSR2

Column: ccr-23-1122_supp_table_4_suppst4.xlsx-GENIE-gene
Caption: Supp Table 4. ATM co-mutation enrichment analysis in KRAS wild-type tumors, in meta-analysis and within individual cohorts  Click here for additional data file
Genes (666): ABCB11, ABL1, ABRAXAS1, ACVR1, AGO2, AKT1, AKT2, AKT3, ALK, ALOX12B, AMER1, ANKRD11, APC, AR, ARAF, ARHGAP35, ARHGEF12, ARID1A, ARID1B, ARID2, ARID5B, ASXL1, ASXL2, ATM, ATR, ATRX, AURKA, AURKB, AXIN1, AXIN2, AXL, B2M, BABAM1, BABAM2, BAP1, BARD1, BBC3, BCL10, BCL11B, BCL2, BCL2L1, BCL2L11, BCL2L12, BCL6, BCOR, BCORL1, BIRC3, BLM, BMPR1A, BORCS8-MEF2B, BRAF, BRCA1, BRCA2, BRCC3, BRD3, BRD4, BRIP1, BTK, BUB1B, CADM2, CALR, CARD11, CARM1, CASP8, CBFA2T3, CBFB, CBL, CBLB, CCND1, CCND2, CCND3, CCNE1, CCNQ, CD274, CD276, CD58, CD79A, CD79B, CDC42, CDC73, CDH1, CDH4, CDK1, CDK12, CDK2, CDK4, CDK5, CDK6, CDK8, CDK9, CDKN1A, CDKN1B, CDKN1C, CDKN2A, CDKN2B, CDKN2C, CEBPA, CENPA, CHEK1, CHEK2, CIC, CIITA, COL7A1, COP1, CREBBP, CRKL, CRLF2, CRTC1, CRTC2, CSDE1, CSF1R, CSF3R, CTCF, CTLA4, CTNNA1, CTNNB1, CUL3, CUX1, CXCR4, CYLD, CYSLTR2, DAXX, DCLRE1C, DCUN1D1, DDB1, DDB2, DDR2, DEPDC5, DICER1, DIS3, DIS3L2, DKC1, DMC1, DMD, DNAJB1, DNMT1, DNMT3A, DNMT3B, DOCK8, DOT1L, DROSHA, DUSP4, E2F3, EED, EGFL7, EGFR, EGLN1, EIF1AX, EIF4A2, EIF4E, ELANE, ELF3, ELOC, EME1, ENG, EP300, EPAS1, EPCAM, EPHA3, EPHA5, EPHA7, EPHB1, ERBB2, ERBB3, ERBB4, ERCC1, ERCC2, ERCC3, ERCC4, ERCC5, ERCC6, ERF, ERG, ERRFI1, ESR1, ETV1, ETV4, ETV5, ETV6, EWSR1, EXO1, EXT1, EXT2, EZH1, EZH2, FAAP100, FAAP20, FAAP24, FAH, FAN1, FANCA, FANCB, FANCC, FANCD2, FANCE, FANCF, FANCG, FANCI, FANCL, FANCM, FAS, FAT1, FBXW7, FGF19, FGF3, FGF4, FGFR1, FGFR2, FGFR3, FGFR4, FH, FIP1L1, FKBP9, FLCN, FLT1, FLT3, FLT4, FOXA1, FOXL2, FOXO1, FOXP1, FSBP, FUBP1, FUS, FYN, GALNT12, GATA1, GATA2, GATA3, GATA4, GATA6, GBA1, GEN1, GLI1, GLI2, GLI3, GNA11, GNAQ, GNAS, GPC3, GPS2, GREM1, GRIN2A, GSK3B, GSTM5, H1-2, H2BC5, H3-3A, H3-3B, H3-4, H3-5, H3C10, H3C11, H3C12, H3C2, H3C3, H3C4, H3C6, H3C7, H3C8, HABP2, HELQ, HFE, HGF, HLA-A, HLA-B, HMBS, HNF1A, HOXB13, HRAS, ICOSLG, ID3, ID4, IDH1, IDH2, IFNGR1, IGF1, IGF1R, IGF2, IKBKE, IKZF1, IKZF3, IL10, IL7R, INHA, INHBA, INPP4A, INPP4B, INPPL1, INSIG1, INSR, INSRR, IRF4, IRS1, IRS2, ITK, JAK1, JAK2, JAK3, JAZF1, JUN, KAT6A, KAT6B, KCNIP1, KCNQ1, KDM5A, KDM5C, KDM6A, KDM6B, KDR, KEAP1, KIF1B, KIT, KLF2, KLF4, KLLN, KMT2A, KMT2B, KMT2C, KMT2D, KMT5A, KNSTRN, LATS1, LATS2, LIG4, LMO1, LMO2, LMO3, LYN, MAF, MAFB, MALT1, MAP2K1, MAP2K2, MAP2K4, MAP3K1, MAP3K13, MAPK1, MAPK3, MAPKAP1, MAX, MBD4, MCL1, MCM8, MDC1, MDM2, MDM4, MECOM, MED12, MEN1, MET, MGA, MITF, MLH1, MLH3, MPL, MRE11, MSH2, MSH3, MSH6, MSI1, MSI2, MST1, MST1R, MTA1, MTAP, MTOR, MUS81, MUTYH, MYB, MYBL1, MYC, MYCL, MYCN, MYD88, MYOD1, NAB2, NBN, NCOA2, NCOA3, NCOR1, NECTIN4, NEGR1, NEIL1, NEIL2, NEIL3, NF1, NF2, NFE2L2, NFKBIA, NFKBIE, NFKBIZ, NKX2-1, NKX3-1, NOTCH1, NOTCH2, NOTCH3, NOTCH4, NPM1, NPRL2, NPRL3, NR0B1, NRAS, NRG1, NSD1, NSD2, NSD3, NT5C2, NTHL1, NTRK1, NTRK2, NTRK3, NUF2, NUP93, NUTM1, OGG1, PAK1, PAK5, PALB2, PARP1, PAX5, PAXIP1, PBRM1, PDCD1, PDCD1LG2, PDGFRA, PDGFRB, PDPK1, PGBD3, PGR, PHF6, PHOX2B, PIK3C2B, PIK3C2G, PIK3C3, PIK3CA, PIK3CB, PIK3CD, PIK3CG, PIK3R1, PIK3R2, PIK3R3, PIM1, PLCG2, PLK2, PMAIP1, PML, PMS1, PMS2, PNKP, PNRC1, POLB, POLD1, POLE, POLH, POLQ, POT1, PPARG, PPM1D, PPP2R1A, PPP4R2, PPP6C, PRAME, PRDM1, PRDM14, PREX2, PRF1, PRKAR1A, PRKCI, PRKCZ, PRKD1, PRKDC, PRKN, PRPF40B, PRPF8, PRSS1, PSMD13, PTCH1, PTEN, PTK2, PTK2B, PTP4A1, PTPN11, PTPN14, PTPRD, PTPRS, PTPRT, QKI, RAB35, RAC1, RAC2, RACK1, RAD21, RAD50, RAD51, RAD51B, RAD51C, RAD51D, RAD52, RAD54B, RAD54L, RAF1, RARA, RASA1, RB1, RBBP8, RBL2, RBM10, RECQL, RECQL4, REL, RELA, RET, RHBDF2, RHEB, RHOA, RHOH, RHOT1, RHPN2, RICTOR, RIF1, RINT1, RIT1, RNF43, RNF8, ROS1, RPA1, RPL26, RPS6KA4, RPS6KB2, RPTOR, RRAGC, RRAS, RRAS2, RSPO2, RSPO3, RTEL1, RUNX1, RUNX1T1, RXRA, RYBP, SBDS, SDHA, SDHAF2, SDHB, SDHC, SDHD, SERPINA1, SESN1, SESN2, SESN3, SETBP1, SETD2, SF1, SF3B1, SH2B3, SH2D1A, SHOC2, SHQ1, SLC25A13, SLC34A2, SLITRK6, SLX1A, SLX4, SMAD2, SMAD3, SMAD4, SMARCA4, SMARCB1, SMARCD1, SMARCE1, SMC1A, SMC3, SMO, SMYD3, SOCS1, SOS1, SOX17, SOX2, SOX9, SPEN, SPOP, SPRED1, SQSTM1, SRC, SRSF2, SRY, SS18, STAG1, STAG2, STAT3, STAT5A, STAT5B, STAT6, STK11, STK40, SUFU, SUZ12, SYK, TAL1, TAL2, TAP1, TAP2, TBX3, TCF3, TCF7L1, TCF7L2, TDG, TEK, TENT5C, TERT, TET1, TET2, TFE3, TGFBR1, TGFBR2, TLR4, TLX3, TMEM127, TMPRSS2, TNFAIP3, TNFRSF14, TOP1, TOPBP1, TP53, TP53BP1, TP63, TRAF2, TRAF3, TRAF7, TRIM37, TSC1, TSC2, TSHR, U2AF1, UBE2T, UIMC1, UPF1, UROD, USP28, USP8, VEGFA, VHL, VTCN1, WAS, WHR1, WRN, WT1, WWTR1, XIAP, XPA, XPC, XPO1, XRCC1, XRCC2, XRCC3, XRCC4, XRCC5, XRCC6, YAP1, YES1, ZFHX3, ZNF217, ZNF708, ZNRF3, ZRSR2

Column: ccr-23-1122_supp_table_4_suppst4.xlsx-FH-FMI-CGDB-gene
Caption: Supp Table 4. ATM co-mutation enrichment analysis in KRAS wild-type tumors, in meta-analysis and within individual cohorts  Click here for additional data file
Genes (330): ABL1, ABL2, ACVR1B, AKT1, AKT2, AKT3, ALK, AMER1, APC, AR, ARAF, ARFRP1, ARID1A, ARID1B, ARID2, ASXL1, ATR, ATRX, AURKA, AURKB, AXIN1, AXL, BACH1, BAP1, BARD1, BCL2, BCL2A1, BCL2L1, BCL2L2, BCL6, BCOR, BCORL1, BCR, BLM, BRAF, BRCA1, BRCA2, BRD4, BRIP1, BTK, CALR, CARD11, CASP8, CBL, CCND1, CCND2, CCND3, CCNE1, CD22, CD274, CD70, CD74, CD79A, CD79B, CDC73, CDH1, CDK12, CDK4, CDK6, CDK8, CDKN1A, CDKN1B, CDKN2A, CDKN2B, CDKN2C, CEBPA, CHD2, CHD4, CHEK1, CHEK2, CIC, CREBBP, CRKL, CSF1R, CSF3R, CTCF, CTNNA1, CTNNB1, CUL3, CUL4A, CXCR4, CYLD, DAXX, DDR1, DDR2, DICER1, DIS3, DNMT3A, EGFR, EMSY, EP300, EPHA3, EPHA5, EPHA6, EPHB1, EPHB4, EPHB6, ERBB2, ERBB3, ERBB4, ERCC4, ERRFI1, ESR1, ETV6, EZH2, EZR, FANCA, FANCC, FANCF, FANCG, FANCL, FANCM, FAS, FAT1, FAT3, FBXW7, FGF10, FGF12, FGF19, FGF23, FGF3, FGF4, FGF6, FGFR1, FGFR2, FGFR3, FGFR4, FH, FLCN, FLT1, FLT3, FLT4, FOXP1, FRS2, FUBP1, GABRA6, GATA2, GATA3, GATA4, GATA6, GLI1, GNAQ, GNAS, GRIN2A, GRM3, GSK3B, HGF, HNF1A, HRAS, HSD3B1, ID3, IDH1, IDH2, IGF1, IGF1R, IKBKE, IKZF1, IL7R, INHBA, INPP4B, IRF2, IRS2, JAK1, JAK2, JUN, KAT6A, KDM5A, KDM5C, KDM6A, KDR, KEAP1, KEL, KIT, KLHL6, KMT2C, KMT2D, LRP1B, LTK, LYN, LZTR1, MAGI2, MAP2K1, MAP2K2, MAP2K4, MAP3K1, MAP3K13, MAPK1, MCL1, MDM2, MDM4, MED12, MEF2B, MEN1, MERTK, MET, MITF, MLH1, MPL, MRE11, MSH2, MSH3, MSH6, MST1R, MTAP, MTOR, MUTYH, MYC, MYCL, MYCN, MYD88, NBN, NCOR1, NF1, NF2, NFE2L2, NFKBIA, NKX2-1, NOTCH1, NOTCH2, NOTCH3, NOTCH4, NPM1, NRAS, NSD1, NSD2, NSD3, NT5C2, NTRK1, NTRK3, NUP93, PAK5, PALB2, PARP1, PAX5, PBRM1, PDCD1LG2, PDGFRA, PDGFRB, PIK3C2B, PIK3C2G, PIK3CA, PIK3CB, PIK3CG, PIK3R1, PIK3R2, PIM1, PLCG2, PMS2, POLE, PPP2R1A, PRDM1, PREX2, PRKAR1A, PRKCI, PRKDC, PRKN, PTCH1, PTCH2, PTEN, PTPN11, PTPRD, PTPRO, QKI, RAC1, RAD21, RAD50, RAD51, RAD51B, RAD51C, RAD51D, RAD54L, RAF1, RANBP2, RARA, RB1, RBM10, REL, RET, RICTOR, RNF43, ROS1, RPTOR, RUNX1, RUNX1T1, SDHA, SDHB, SDHD, SETD2, SF3B1, SGK1, SH2B3, SLIT2, SMAD2, SMAD4, SMARCA4, SMARCB1, SMARCD1, SMO, SOX2, SOX9, SPEN, SPOP, SPTA1, SRC, STAG2, STAT3, STK11, SUFU, TAF1, TBX3, TEK, TERT, TET2, TGFBR2, TIPARP, TMPRSS2, TNFAIP3, TNFRSF14, TOP2A, TP53, TRRAP, TSC1, TSC2, U2AF1, VEGFA, VHL, WT1, XRCC2, ZNF217, ZNF703

Column: ccr-23-1122_supp_table_4_suppst4.xlsx-GEMINI-gene
Caption: Supp Table 4. ATM co-mutation enrichment analysis in KRAS wild-type tumors, in meta-analysis and within individual cohorts  Click here for additional data file
Genes (193): ABL1, ACVR2A, ADGRB3, ADGRL3, AKT1, AKT2, AKT3, ALK, APC, AR, ARAF, ARID1A, ATM, ATR, ATRX, AXL, BAP1, BCL9, BIRC2, BRAF, BRCA1, BRCA2, BTK, CBL, CCND1, CCND2, CCND3, CCNE1, CDH1, CDH5, CDK12, CDK2, CDK4, CDK6, CDKN1B, CDKN2A, CDKN2B, CHEK1, CREBBP, CSF1R, CSMD3, CTNNB1, DCC, DDR2, DNMT3A, DPYD, DST, EGFR, EP400, EPHB1, ERBB2, ERBB3, ERBB4, ERG, ESR1, EZH2, FANCA, FANCD2, FANCI, FBXW7, FGF19, FGF3, FGFR1, FGFR2, FGFR3, FGFR4, FLI1, FLT3, FOXL2, GAS6, GATA2, GATA3, GNA11, GNAQ, GNAS, H3C2, HNF1A, HRAS, IDH1, IDH2, IGF1R, IKBKB, ITGA9, ITGB3, JAK1, JAK2, JAK3, KAT6A, KDR, KEAP1, KIT, KMT2A, KNSTRN, LRP1B, MAP2K1, MAP2K2, MAP2K4, MAPK1, MAPK3, MAX, MCL1, MDM2, MDM4, MED12, MET, MLH1, MMP2, MPL, MRE11, MSH2, MSH6, MTOR, MTR, MUTYH, MYC, MYCN, MYD88, MYO18A, NBN, NCOA2, NF1, NF2, NFE2L2, NOTCH1, NOTCH2, NOTCH3, NRAS, NSD1, NTRK1, NTRK2, NTRK3, PALB2, PDGFRA, PDGFRB, PIK3C2B, PIK3CA, PIK3CB, PIK3CG, PIK3R1, PMS2, POLE, POT1, PPARG, PPP2R1A, PTCH1, PTEN, PTGS2, PTPN11, PTPRD, PTPRT, RAC1, RAD50, RAD51, RAD51B, RAD51D, RAF1, RB1, RET, RHEB, RHOA, RICTOR, RNF43, ROS1, RUNX1T1, SAMD9, SETD2, SF3B1, SLX4, SMAD2, SMAD4, SMARCA4, SMARCB1, SMO, SMUG1, SOX2, SPOP, STAT3, STK11, SYNE1, TAF1L, TCF7L1, TERT, TET2, TOP1, TP53, TPR, TSC1, TSC2, U2AF1, UBR5, USP9X, VHL, WT1

Column: ccr-23-1122_supp_table_4_suppst4.xlsx-ICON-gene
Caption: Supp Table 4. ATM co-mutation enrichment analysis in KRAS wild-type tumors, in meta-analysis and within individual cohorts  Click here for additional data file
Genes (441): ABCB11, ABL1, ABRAXAS1, ACVR1, AGO2, AKT3, ALK, AMER1, ANKRD11, APC, AR, ARHGAP35, ARHGEF12, ARID1A, ARID1B, ARID2, ARID5B, ASXL1, ASXL2, ATM, ATR, ATRX, AURKA, AXIN1, AXIN2, B2M, BABAM1, BABAM2, BAP1, BCL11B, BCL6, BCOR, BCORL1, BIRC3, BLM, BRAF, BRCA1, BRCA2, BRCC3, BRD3, BRD4, BRIP1, BTK, CADM2, CALR, CARD11, CBL, CBLB, CD79A, CDC73, CDH1, CDH4, CDK1, CDK12, CDK8, CDKN1B, CDKN1C, CDKN2A, CDKN2B, CHEK2, CIITA, COL7A1, COP1, CREBBP, CRTC1, CSDE1, CSF1R, CSF3R, CTCF, CTNNA1, CUL3, CUX1, CXCR4, CYLD, CYSLTR2, DAXX, DDB2, DDR2, DEPDC5, DICER1, DIS3, DIS3L2, DMC1, DMD, DNAJB1, DNMT1, DNMT3A, DNMT3B, DOCK8, DOT1L, DROSHA, EGFR, EME1, EP300, EPAS1, EPCAM, EPHA3, EPHA5, EPHA7, EPHB1, ERBB2, ERBB4, ERCC2, ERCC4, ERCC6, ERF, ESR1, ETV1, ETV5, EWSR1, EXO1, EXT1, EZH1, EZH2, FAAP100, FAAP20, FANCA, FANCB, FANCD2, FANCE, FANCF, FANCI, FANCM, FAS, FAT1, FBXW7, FGF19, FGFR1, FGFR2, FGFR3, FH, FIP1L1, FKBP9, FLCN, FLT1, FLT3, FLT4, FOXL2, FOXO1, FOXP1, FUS, GALNT12, GATA1, GATA2, GATA3, GATA6, GBA1, GEN1, GLI1, GLI2, GLI3, GNAQ, GNAS, GPC3, GRIN2A, GSK3B, H1-2, H2BC5, H3-4, H3C2, H3C3, H3C6, HABP2, HELQ, HFE, HGF, HLA-B, HNF1A, HOXB13, ICOSLG, IFNGR1, IKZF1, IKZF3, IL7R, INHA, INHBA, INPP4A, INPP4B, INPPL1, INSIG1, INSR, INSRR, IRS2, ITK, JAK1, JAK2, JAK3, JAZF1, KAT6A, KCNIP1, KCNQ1, KDM5A, KDM5C, KDM6A, KDM6B, KDR, KEAP1, KIF1B, KIT, KLF4, KMT2A, KMT2B, KMT2C, KMT2D, KNSTRN, LATS1, LATS2, LIG4, LYN, MAF, MAP2K1, MAP2K4, MAP3K1, MAPKAP1, MBD4, MDM4, MECOM, MED12, MEN1, MET, MGA, MITF, MLH1, MLH3, MPL, MSH2, MSH6, MSI2, MST1R, MTA1, MTOR, MUTYH, MYB, MYBL1, MYCN, MYD88, NAB2, NBN, NCOA2, NCOA3, NCOR1, NECTIN4, NEGR1, NEIL1, NEIL2, NF1, NF2, NFE2L2, NKX2-1, NKX3-1, NOTCH1, NOTCH2, NOTCH3, NOTCH4, NPRL2, NR0B1, NR4A3, NRAS, NRG1, NSD1, NSD2, NSD3, NTRK1, NTRK2, NTRK3, NUF2, NUP93, NUTM1, PAK1, PAK5, PALB2, PARP1, PAX5, PAXIP1, PBRM1, PDGFRA, PDGFRB, PGR, PIK3C2B, PIK3C2G, PIK3C3, PIK3CA, PIK3CB, PIK3CG, PIK3R1, PIM1, PLCG2, PLK2, PML, PMS2, PNKP, PNRC1, POLD1, POLE, POLH, POLQ, POT1, PPARG, PPP2R1A, PPP6C, PRAME, PREX2, PRKAR1A, PRKCI, PRKD1, PRKDC, PRKN, PRPF40B, PRPF8, PRSS1, PTCH1, PTEN, PTK2, PTK2B, PTP4A1, PTPN14, PTPRD, PTPRS, PTPRT, QKI, RAD21, RAD51D, RAD52, RAD54B, RAD54L, RARA, RASA1, RB1, RBBP8, RBL2, RBM10, RECQL4, REL, RELA, RET, RHBDF2, RHOA, RHOH, RHPN2, RICTOR, RIF1, RINT1, RNF43, ROS1, RPS6KA4, RPTOR, RRAS, RRAS2, RSPO2, RTEL1, RUNX1T1, RXRA, SDHA, SESN2, SETBP1, SETD2, SF3B1, SHQ1, SLC25A13, SLC34A2, SLITRK6, SLX4, SMAD2, SMAD3, SMAD4, SMARCA4, SMARCB1, SMARCD1, SMC1A, SMC3, SMO, SMYD3, SOS1, SOX17, SOX2, SOX9, SPEN, SPOP, SPRED1, SQSTM1, SRC, SRY, SS18, STAG1, STAG2, STAT3, STAT5A, STAT5B, STAT6, STK11, SUZ12, SYK, TAP1, TBX3, TCF3, TCF7L2, TDG, TENT5C, TERT, TET1, TET2, TEX12, TGFBR2, TLR4, TLX3, TMPRSS2, TNFAIP3, TNFRSF14, TOP1, TOPBP1, TP53, TP53BP1, TP63, TRAF2, TRAF3, TRAF7, TSC1, TSC2, TSHR, UPF1, USP28, USP8, VHL, VTCN1, WAS, WRN, WT1, WWTR1, XIAP, XPC, XPO1, XRCC2, XRCC3, XRCC4, XRCC6, YES1, YWHAE, ZFHX3, ZNF708, ZNRF3, ZRSR2

Column: ccr-23-1122_supp_table_4_suppst4.xlsx-TCGA-gene
Caption: Supp Table 4. ATM co-mutation enrichment analysis in KRAS wild-type tumors, in meta-analysis and within individual cohorts  Click here for additional data file
Genes (665): ABCB11, ABL1, ABRAXAS1, ACVR1, AGO2, AKT1, AKT2, AKT3, ALK, ALOX12B, AMER1, ANKRD11, APC, AR, ARAF, ARHGAP35, ARHGEF12, ARID1A, ARID1B, ARID2, ARID5B, ASXL1, ASXL2, ATM, ATR, ATRX, AURKA, AURKB, AXIN1, AXIN2, AXL, B2M, BABAM1, BABAM2, BAP1, BARD1, BBC3, BCL10, BCL11B, BCL2, BCL2L1, BCL2L11, BCL2L12, BCL6, BCOR, BCORL1, BIRC3, BLM, BMPR1A, BRAF, BRCA1, BRCA2, BRCC3, BRD3, BRD4, BRIP1, BTK, BUB1B, CADM2, CALR, CAMK1, CARD11, CARM1, CASP8, CBFA2T3, CBFB, CBL, CBLB, CCND1, CCND2, CCND3, CCNE1, CCNQ, CD274, CD276, CD58, CD79A, CD79B, CDC42, CDC73, CDH1, CDH4, CDK1, CDK12, CDK2, CDK4, CDK5, CDK6, CDK8, CDK9, CDKN1A, CDKN1B, CDKN2A, CDKN2B, CDKN2C, CEBPA, CENPA, CHEK1, CHEK2, CIC, CIITA, COL7A1, COP1, CREBBP, CRKL, CRLF2, CRTC1, CRTC2, CSDE1, CSF1R, CSF3R, CTCF, CTLA4, CTNNA1, CTNNB1, CUL3, CUX1, CXCR4, CYLD, CYSLTR2, DAXX, DCLRE1C, DCUN1D1, DDB1, DDB2, DDR2, DEPDC5, DICER1, DIS3, DIS3L2, DKC1, DMC1, DMD, DNAJB1, DNMT1, DNMT3A, DNMT3B, DOCK8, DOT1L, DROSHA, DUSP4, E2F3, EED, EGFR, EGLN1, EIF1AX, EIF4A2, EIF4E, ELANE, ELF3, ELOC, EME1, ENG, EP300, EPAS1, EPCAM, EPHA3, EPHA5, EPHA7, EPHB1, ERBB2, ERBB3, ERBB4, ERCC1, ERCC2, ERCC3, ERCC4, ERCC5, ERCC6, ERF, ERG, ERRFI1, ESR1, ETV1, ETV4, ETV5, ETV6, EWSR1, EXO1, EXT1, EXT2, EZH1, EZH2, FAAP100, FAAP20, FAAP24, FAH, FAN1, FANCA, FANCB, FANCC, FANCD2, FANCE, FANCF, FANCG, FANCI, FANCL, FANCM, FAS, FAT1, FBXW7, FGF19, FGF3, FGF4, FGFR1, FGFR2, FGFR3, FGFR4, FH, FIP1L1, FKBP9, FLCN, FLT1, FLT3, FLT4, FOXA1, FOXL2, FOXO1, FOXP1, FUBP1, FUS, FYN, GALNT12, GATA1, GATA2, GATA3, GATA4, GATA6, GBA1, GEN1, GLI1, GLI2, GLI3, GNA11, GNAQ, GNAS, GPC3, GPS2, GREM1, GRIN2A, GSK3B, GSTM5, H1-2, H2BC5, H3-3A, H3-3B, H3-4, H3-5, H3C10, H3C11, H3C12, H3C13, H3C2, H3C3, H3C4, H3C6, H3C7, H3C8, HABP2, HELQ, HFE, HGF, HLA-A, HLA-B, HMBS, HNF1A, HOXB13, HRAS, ICOSLG, ID3, ID4, IDH1, IDH2, IFNGR1, IGF1, IGF1R, IGF2, IKBKE, IKZF1, IKZF3, IL10, IL7R, INHA, INHBA, INPP4A, INPP4B, INPPL1, INSIG1, INSR, INSRR, IRF4, IRS1, IRS2, ITK, JAK1, JAK2, JAK3, JAZF1, JUN, KAT6A, KAT6B, KCNIP1, KCNQ1, KDM5A, KDM5C, KDM6A, KDM6B, KDR, KEAP1, KIF1B, KIT, KLF2, KLF4, KMT2A, KMT2B, KMT2C, KMT2D, KMT5A, KNSTRN, LATS1, LATS2, LIG4, LMO1, LMO2, LMO3, LYN, MAF, MALT1, MAP2K1, MAP2K2, MAP2K4, MAP3K1, MAP3K13, MAPK1, MAPK3, MAPKAP1, MAX, MBD4, MCL1, MCM8, MDC1, MDM2, MDM4, MECOM, MED12, MEN1, MET, MGA, MITF, MLH1, MLH3, MPL, MRE11, MSH2, MSH3, MSH6, MSI1, MSI2, MST1, MST1R, MTA1, MTAP, MTOR, MUS81, MUTYH, MYB, MYBL1, MYC, MYCL, MYCN, MYD88, MYOD1, NAB2, NBN, NCOA2, NCOA3, NCOR1, NECTIN4, NEGR1, NEIL1, NEIL2, NEIL3, NF1, NF2, NFE2L2, NFKBIA, NFKBIE, NFKBIZ, NKX2-1, NKX3-1, NOTCH1, NOTCH2, NOTCH3, NOTCH4, NPM1, NPRL2, NPRL3, NR0B1, NR4A3, NRAS, NRG1, NSD1, NSD2, NSD3, NT5C2, NTHL1, NTRK1, NTRK2, NTRK3, NUF2, NUP93, NUTM1, OGG1, PAK1, PAK5, PALB2, PARP1, PAX5, PAXIP1, PBRM1, PDCD1, PDCD1LG2, PDGFRA, PDGFRB, PDPK1, PGBD3, PGR, PHF1, PHF6, PHOX2B, PIK3C2B, PIK3C2G, PIK3C3, PIK3CA, PIK3CB, PIK3CD, PIK3CG, PIK3R1, PIK3R2, PIK3R3, PIM1, PLCG2, PLK2, PMAIP1, PML, PMS1, PMS2, PNKP, PNRC1, POLB, POLD1, POLE, POLH, POLQ, POT1, PPARG, PPM1D, PPP2R1A, PPP4R2, PPP6C, PRAME, PRDM1, PRDM14, PREX2, PRF1, PRKAR1A, PRKCI, PRKCZ, PRKD1, PRKDC, PRKN, PRPF40B, PRPF8, PRSS1, PSMD13, PTCH1, PTEN, PTK2, PTK2B, PTP4A1, PTPN11, PTPN14, PTPRD, PTPRS, PTPRT, QKI, RAB35, RAC1, RAC2, RACK1, RAD21, RAD50, RAD51, RAD51B, RAD51C, RAD51D, RAD52, RAD54B, RAD54L, RAF1, RARA, RASA1, RB1, RBBP8, RBL2, RBM10, RECQL, RECQL4, REL, RELA, RET, RHBDF2, RHEB, RHOA, RHOH, RHOT1, RHPN2, RICTOR, RIF1, RINT1, RIT1, RNF43, RNF8, ROS1, RPA1, RPL26, RPS6KA4, RPS6KB2, RPTOR, RRAGC, RRAS, RRAS2, RSPO2, RSPO3, RTEL1, RUNX1, RUNX1T1, RXRA, RYBP, SBDS, SDHA, SDHAF2, SDHB, SDHC, SDHD, SERPINA1, SESN1, SESN2, SESN3, SETBP1, SETD2, SF1, SF3B1, SH2B3, SH2D1A, SHOC2, SHQ1, SLC25A13, SLC34A2, SLITRK6, SLX4, SMAD2, SMAD3, SMAD4, SMARCA4, SMARCB1, SMARCD1, SMARCE1, SMC1A, SMC3, SMO, SMYD3, SOCS1, SOS1, SOX17, SOX2, SOX9, SPEN, SPOP, SPRED1, SQSTM1, SRC, SRSF2, SRY, SS18, STAG1, STAG2, STAT3, STAT5A, STAT5B, STAT6, STK11, STK40, SUFU, SUZ12, SYK, TAL1, TAL2, TAP1, TAP2, TBX3, TCF3, TCF7L1, TCF7L2, TDG, TEK, TENT5C, TERT, TET1, TET2, TEX12, TFE3, TGFBR1, TGFBR2, TLR4, TLX3, TMPRSS2, TNFAIP3, TNFRSF14, TOE1, TOP1, TOPBP1, TP53, TP53BP1, TP63, TRAF2, TRAF3, TRAF7, TRIM37, TSC1, TSC2, TSHR, U2AF1, UBE2T, UIMC1, UPF1, UROD, USP28, USP8, VEGFA, VHL, VTCN1, WAS, WHR1, WRN, WT1, WWTR1, XIAP, XPA, XPC, XPO1, XRCC1, XRCC2, XRCC3, XRCC4, XRCC5, XRCC6, YAP1, YES1, YWHAE, ZFHX3, ZNF217, ZNF708, ZNRF3, ZRSR2
